Paper: PMC9627394
Source: Rummagene, which extracts columns of genes from supplementary tables. Genes are given as human symbols even where the study used another organism, and not in the table's order.

Column: CNS-28-1908.nxml--Markers
Caption: Importantly, PVMs express a number of markers that can be distinguished from microglia (Table **1**)  Differentiation markers of PVM and microgliaCD45CD11bCx3cr1CSF1RIba‐1F4/80MHCIICD68CD163Lyve‐1CD206TMEM119P2RY12SALL1CD169ANXA3Siglec‐H
Genes (10): ANXA3 CD163 CD68 CSF1R MRC1 P2RY12 PTPRC SALL1 SIGLEC1 TMEM119
